Source: Rummagene, which extracts columns of genes from supplementary tables. Genes are given as human symbols even where the study used another organism, and not in the table's order.

Genes (13): OXTR, IL6, FKBP5, BDNF, OPRK1, NR3C1, SKA2, SLC6A4, SSTR4, MT-ND6, BAGE, MAOA, DRD2
Column: TFSR_6_1641954.nxml--Gene
Caption: the DNA methylation changes along with an evaluation of study quality is shown in **Table 1**  Summary of DNA methylation changes associated with childhood adversityNR3C16/13FKBP5SLC6A48/13BDNFDRD2IL6MAOAOPRK1OXTRSKA2SSTR4MT-ND6rRNALINE-1 sequenceBAGE sequence

Paper: PMC8330736
